Source: Rummagene, which extracts columns of genes from supplementary tables. Genes are given as human symbols even where the study used another organism, and not in the table's order.

Genes (7): ACTA2, AGTR1, CALD1, CCL2, CNN1, MYH11, TAGLN
Column: cs-134-cs20200980.nxml--Gene
Caption: up-regulation of key VSMCs contractile genes, including CNN1, MYH11, SMTN, CALD1, TAGLN and ACTA2 (**Table 1**)  Relative expression of human aortic VSMCs genes following incubation with 1,25(OH)2D3 over 48 hAGTR1MCP-1CNN1MYH11SMTLNACTA2CALD1TGLN

Paper: PMC7536319
